Paper: PMC12630825
Source: Rummagene, which extracts columns of genes from supplementary tables. Genes are given as human symbols even where the study used another organism, and not in the table's order.

Column: 41598_2025_24452_MOESM1_ESM.pdf-0-Gene
Genes (11): ABCC2 ALDH1A1 DUSP1 DUSP11 DUSP12 DUSP22 DUSP23 DUSP3 DUSP4 GAPDH SOX2
